Source: Rummagene, which extracts columns of genes from supplementary tables. Genes are given as human symbols even where the study used another organism, and not in the table's order.

Genes (6): GAPDH, CXCR4, SELPLG, SELP, SELE, SELL
Column: DataSheet_1.docx-2-Table_S3_Primers_for_qRT-PCR
Caption: of fundamental baseline data or reluctant to participate were excluded from this study ( **Figure S1**)  Click here for additional data file

Paper: PMC7878392
